Paper: PMC6004100
Source: Rummagene, which extracts columns of genes from supplementary tables. Genes are given as human symbols even where the study used another organism, and not in the table's order.

Column: v1.xml-Table_2-mRNA_transported_in_DRG_neuron_axons_with_relevance_for_pain
Genes (5): CAMK4, CREB1, SCN10A, SCN8A, TRPV1
